Paper: PMC8494883
Source: Rummagene, which extracts columns of genes from supplementary tables. Genes are given as human symbols even where the study used another organism, and not in the table's order.

Column: 41467_2021_26135_MOESM4_ESM.xlsx-s-Figure_3F-Unnamed_1
Genes (7): IFNA1 IL10 IL17F IL2 IL22 IL6 TNF
